Paper: PMC5085052
Source: Rummagene, which extracts columns of genes from supplementary tables. Genes are given as human symbols even where the study used another organism, and not in the table's order.

Column: pone.0165312.s007.xlsx-S5-human_name
Caption: when the inflammatory response had largely subsided on days 5 and 9 (Fig 8B, **S3 File**)  Differentially expressed genes between infected and non-infected wounds filtered for skin-enriched genes.(XLSX)  Click here for additional data file
Genes (151): ABCA12, ACER1, AJUBA, ALOX12, ALOX12B, APCDD1, ARHGEF37, ASPRV1, ATP13A5, BCL11B, BNC1, BNIPL, BPIFC, C5orf46, CALML5, CASP14, CD1A, CD207, CDH3, CDHR1, CERS3, CES4A, CHP2, CLDN1, CNFN, COL17A1, COL7A1, CYP27C1, DAPL1, DEFB103A, DENND2C, DGAT2, DMKN, DSC1, DSC3, DSG1, DSP, DUOX1, EFNA3, ELMOD1, ELOVL3, ENDOU, EPHB3, EPHB6, ESYT3, EXPH5, FAM25A, FAT2, FLG2, GAN, GATA3, GDPD2, GJB3, GLTP, GPR87, GRHL3, GSDMA, HAL, HES2, IGFL4, IL20RB, IL22RA1, IL36RN, IL37, IL38, IRX5, IVL, JMJD7-PLA2G4B, JUP, KPLCE, KRT10, KRT2, KRT5, KRT77, KRTDAP, KY, LGALS7, LIPK, LIPM, LIPN, LRP4, LYPD3, MAB21L3, MATN4, MEGF6, MMP27, MT4, MYCL, NCCRP1, NECTIN1, NIPAL1, NIPAL4, NMU, NSG1, OCA2, PAX3, PHYHIP, PKP1, PLA2G2F, PLA2G3, PLA2G4D, PLA2G4E, PLA2G4F, PLEKHG5, PNPLA1, POF1B, PPL, PRRX2, PRSS53, PSORS1C2, PTGS1, RAET1E, RNASE7, RNF222, RNF39, SACK1B, SACK1C, SCEL, SDR16C5, SDR42E1, SDR9C7, SERPINA12, SERPINB12, SERPINB2, SERPINB5, SERPINB7, SH3RF2, SLC10A6, SLC1A6, SLC28A3, SLC39A2, SLC46A2, SLC6A2, SP6, SPINK5, SPTBN2, SULT2B1, TFAP2A, TFAP2B, TMEM154, TMEM45A, TMPRSS11F, TMPRSS13, TNFRSF19, TNFRSF25, TNS4, TP63, TRIM29, TRPV3, WFDC5, WNT3

Column: pone.0165312.s009.xlsx-S7_File-Gene_name
Caption: in the biofilm-infected wounds on days 5 and 9 were non-coding genes (Fig 9F; **S5 File**)  Differentially expressed genes between infected and non-infected wounds for pooled samples (hrs6&24_vs_days5&9).(XLSX)  Click here for additional data file
Genes (945): AADAC, ABCD3, ABHD2, ABL1, ABTB1, ABTB2, ACAP1, ACE2, ACOT11, ACSL1, ACTN1, ACTR3B, ACTR3C, ACVRL1, ADAM17, ADAM19, ADAM8, ADAMTS2, ADAMTS4, ADM, ADORA2A, ADORA3, ADPRH, AFF2, AIF1L, AKAP12, AKAP13, AKNA, ALB, ALDH1A1, ALOX15B, ALOX5, ALOX5AP, ALPK2, AMMECR1, AMPD2, AMZ2, ANKRD13A, ANKRD33B, ANKRD44, ANO1, ANTXR2, ANXA11, AP2A1, AP3M2, AP4M1, APBB1IP, APBB3, APCDD1, APH1B, APOBEC1, APOBR, ARAP1, ARAP3, ARFGAP3, ARG1, ARHGAP24, ARHGAP26, ARHGAP30, ARHGAP31, ARHGEF2, ARHGEF37, ARHGEF6, ARID4B, ARID5A, ARID5B, ARL11, ARL15, ARL4C, ARL5B, ARPC1B, ARPC4-TTLL3, ARRDC4, ARSJ, ASAP1, ASPRV1, ATF3, ATF6, ATG16L2, ATG2A, ATL2, ATOSB, ATP11A, ATP1B1, ATP6V0A1, ATP6V1B2, ATP8A1, ATXN1, B4GALT5, BASP1, BCL11B, BCL2A1, BCL2L11, BCL7A, BCL9, BEST1, BHLHE40, BIN2, BIRC3, BLMH, BLNK, BMF, BMP1, BMPR1B, BMX, BNIPL, BPIFC, BST1, BTG1, BTG2, BTK, C16orf86, C1QTNF1, C1orf162, C1orf167, C2orf81, C9orf153, CAMTA2, CAPSL, CARD19, CASP10, CASP14, CASP4, CASP5, CASP8, CASP9, CCDC148, CCDC190, CCIN, CCL18, CCL3, CCL3L3, CCL4, CCNJL, CCNL1, CCPG1, CCR1, CCRL2, CD101, CD274, CD276, CD300A, CD300C, CD37, CD38, CD3E, CD55, CD69, CD79B, CD80, CD83, CD96, CDC42EP2, CDC42EP4, CDH8, CDHR1, CDKN2D, CDR2L, CEMIP2, CEP250, CFAP96, CFLAR, CFP, CFTR, CHCHD2, CHD7, CHIT1, CHRD, CHST2, CHSY1, CHSY3, CILP, CIMAP1B, CIROZ, CISH, CKMT1A, CKMT1B, CKMT2, CLASRP, CLCA2, CLEC4E, CLEC5A, CLN3, CMTM6, CNDP1, COL5A3, COQ10B, COQ8B, CORO1A, CORO6, COXFA4L3, CPM, CPXM1, CREB1, CREB5, CREM, CRISPLD2, CRNN, CSF2, CSF2RA, CSF2RB, CSF3, CSGALNACT2, CSRNP1, CST7, CTH, CXCL1, CXCL17, CXCL2, CXCL3, CXCR5, CYB5R1, CYLD, CYP2R1, CYSTM1, CYTH1, CYTIP, DAPK1, DBI, DDIT3, DDIT4, DDX59, DEF6, DEF8, DENND1C, DENND2D, DENND4A, DENND4B, DENND5A, DGAT2, DGKD, DHCR24, DHRS1, DIRAS3, DKK4, DLC1, DMGDH, DMXL2, DOCK11, DOCK5, DSC3, DUOX1, DUOX2, DUSP1, DUSP10, DUSP16, DUSP6, DYSF, E2F3, EAF1, ECE1, EFCAB8, EGR1, EGR2, EHD3, EHD4, EHHADH, EMB, EMILIN1, EMILIN2, EMP2, EMP3, ENOSF1, EPCAM, EPHA5, EPS15L1, ERC1, ERFE, ERRFI1, ESRP1, ESRP2, ETS2, ETV3, ETV6, EYA1, F3, F5, FAABTP, FABP5, FABP7, FADS1, FAM107B, FAM131A, FAM13B, FAM43A, FAS, FAT2, FBXL5, FBXO24, FCGR2A, FCGR2B, FCGR2C, FCGR3A, FCGR3B, FCRL4, FEM1C, FERMT2, FGD3, FGD4, FGF11, FGF23, FGR, FHIP1B, FHOD1, FLCN, FLI1, FLII, FLOT1, FLOT2, FLRT3, FMNL1, FMO2, FNBP1, FNDC3B, FNIP1, FOS, FOSB, FOSL2, FOXH1, FOXO3, FOXO4, FPGS, FPR2, FPR3, FURIN, FUT8, FXYD3, G0S2, GAB2, GADD45A, GAS7, GATA3, GBP1, GBP3, GBP4, GBP7, GCA, GCNT2, GDI1, GGT1, GGTLC1, GGTLC2, GGTLC3, GIMAP1, GIMAP6, GIT2, GLA, GLCCI1, GLIPR2, GLTP, GMFG, GMIP, GMNN, GNA13, GPR107, GPR87, GPRIN3, GRAMD1B, GRIP1, GRIPAP1, GSDME, GSTO1, GTPBP1, GTPBP2, GYS1, HBEGF, HCAR2, HCAR3, HCK, HCLS1, HEATR6, HERC1, HGF, HIP1, HK1, HK2, HLA-A, HLA-B, HLA-C, HLA-E, HLA-F, HLA-G, HLX, HMGCS1, HOOK1, HPS5, HSPA4L, HTR2A, HYCC2, ICAM1, ICAM3, ID2, IDE, IER3, IFNAR1, IFNGR1, IFNGR2, IFRD1, IFT70A, IGSF6, IKBKB, IKBKE, IL10RA, IL10RB, IL12A, IL17RA, IL18BP, IL18R1, IL18RAP, IL19, IL1A, IL1B, IL1R2, IL1RAP, IL22RA1, IL23A, IL4R, IL6, IL6R, INHBA, INHBB, INPP5D, IPCEF1, IPMK, IQSEC1, IRAG2, IRAK2, IRAK3, IRF1, ISCU, ISM1, ITGA5, ITGAL, ITGAM, ITGB2, ITGB3, ITGB7, ITGB8, ITPKC, ITPR1, JAML, JAZF1, JDP2, JMJD1C, KCND1, KCNJ2, KCNK13, KCNN2, KCNN3, KCTD1, KDM4C, KDM5C, KDM6B, KDR, KHNYN, KIAA0513, KIF21B, KIF3B, KIF3C, KLF6, KLF7, KLHL28, KLHL3, KRT77, KRTDAP, KSR1, LACC1, LAIR1, LAIR2, LAMTOR3, LAPTM5, LCP1, LCP2, LDHB, LGALS8, LGALSL, LHFPL2, LIF, LIMD2, LIMK2, LIPN, LITAF, LMBR1L, LMNB1, LOC102724197, LPAR3, LRCH4, LRRC8C, LTB, LTBR, LYN, LYPD3, MACC1, MAFF, MAGED4, MAGED4B, MALT1, MAN2A2, MANBA, MAP1LC3B, MAP1LC3B2, MAP2K1, MAP3K8, MAP7, MAPKAPK2, MAPKBP1, MARCKSL1, MCL1, MCOLN1, MCTP2, MEA1, MED12, MED15, MEFV, MEST, METTL9, MEX3A, MFNG, MFSD6, MGAM, MICAL1, MIER1, MIXL1, MKNK1, MMP19, MOB3C, MS4A1, MS4A4A, MS4A4E, MS4A6A, MS4A6E, MSL1, MSMO1, MT4, MTHFS, MTMR3, MUC15, MVP, MXD1, MYBPC3, MYH1, MYO10, MYO1G, MYO9B, MYOF, N4BP1, NAGK, NBPF1, NBPF10, NBPF11, NBPF12, NBPF14, NBPF15, NBPF19, NBPF3, NBPF4, NBPF6, NBPF9, NCF1, NCF2, NCF4, NCR1, NCR2, NEDD9, NFATC1, NFE2L3, NFIL3, NFKB1, NFKB2, NFKBIA, NFKBIB, NFKBID, NFKBIE, NFKBIZ, NIBAN1, NID2, NIN, NINJ1, NLRP2, NLRP3, NLRP7, NOCT, NOD2, NOS2, NOTCH2, NOTCH4, NPR3, NR1H2, NR4A1, NR4A3, NUMB, NUMBL, NYX, OAF, OLFML2B, OLR1, OSBPL2, OSBPL6, OSGIN1, OSM, P2RX7, P4HA1, PADI4, PALB2, PALM2AKAP2, PALMD, PANK1, PAPPA, PARD6A, PARP3, PARP4, PBXIP1, PDE1B, PDE4B, PDLIM7, PECAM1, PELI1, PFKFB2, PFKFB3, PGLYRP1, PGLYRP2, PGS1, PHF1, PHGDH, PICALM, PIK3AP1, PIK3CG, PIK3R5, PIM1, PIM2, PIP4K2A, PIP5K1B, PISD, PJA1, PLA2G4A, PLAAT1, PLAGL2, PLAT, PLAUR, PLB1, PLCB2, PLEK, PLEKHG2, PLEKHO2, PLXNA2, PMFBP1, PNP, PNRC1, POFUT3, POU2AF1, PPP1R11, PPP1R15A, PPP1R16B, PPP1R3B, PPP2R2C, PPP4R1, PREX1, PRKCB, PRKCD, PRR5L, PRRG4, PSAT1, PSTPIP2, PTAFR, PTGS2, PTK2B, PTPRC, PTPRJ, PTPRN, PTPRZ1, PVR, PWWP2A, PXMP4, PXN, PYGL, RAB11FIP1, RAB27A, RAB32, RAB37, RAB44, RAB8B, RAC2, RAI14, RALB, RANBP10, RAPGEF6, RAPGEFL1, RARA, RASA2, RASGRP4, RASSF1, RASSF2, RASSF5, RASSF9, RCN3, RCSD1, RELL1, RENBP, RGS19, RGS2, RHOH, RHOQ, RIN2, RINL, RIOK3, RIPOR2, RLF, RMC1, RNASE10, RNF122, RNF128, RNF169, RNF19A, RNF19B, RNF217, RNF24, RNF31, RPGRIP1, RPS6KA2, RRAD, RRBP1, RUBCNL, RUFY4, RUNX1, RYBP, S1PR1, SACK1B, SAFB, SAFB2, SAMSN1, SAT1, SATL1, SCARB2, SDC4, SDCBP, SDR16C5, SEC14L1, SEC23B, SEL1L3, SEMA4C, SERINC3, SERPINA12, SERPINB1, SERPINB12, SERPINB13, SESN2, SGMS2, SGPP2, SGSM1, SH2B3, SH2D3C, SH3BP2, SH3BP5, SH3GLB1, SH3PXD2B, SHISA2, SIK3, SIPA1L1, SIRPA, SIRPB1, SIRPG, SKAP2, SLA, SLAMF1, SLC11A1, SLC12A4, SLC12A6, SLC15A1, SLC15A3, SLC16A3, SLC17A5, SLC17A9, SLC24A3, SLC26A6, SLC2A14, SLC2A3, SLC30A1, SLC34A2, SLC39A13, SLC39A14, SLC3A2, SLC4A11, SLC66A3, SLCO4C1, SMAP2, SMS, SNAP23, SNRK, SNX10, SNX18, SNX20, SNX9, SOCS3, SOCS6, SORL1, SOSTDC1, SP6, SPAG7, SPATA13, SPINK9, SPSB1, SPSB2, SPTBN5, SPTY2D1, SRGN, SRI, SSH2, SSR2, ST20-MTHFS, ST3GAL1, ST6GALNAC4, STARD13, STARD8, STAT5B, STC1, STEAP4, STK10, STK11IP, STS, STX11, STX19, STXBP2, SULT2B1, SUSD1, SYAP1, SYNDIG1, SYNJ2, SYS1, SYT6, SYTL3, TAGAP, TAMALIN, TAPBPL, TBC1D15, TBXAS1, TC2N, TDRD1, TEKTL1, TENT5C, TFAP2B, TFE3, TFIP11, TGIF1, TGIF2, TGM2, THBS1, TICAM2, TIPARP, TLN1, TLR6, TLR8, TM4SF18, TM6SF1, TMCO6, TMED8, TMEM100, TMEM140, TMEM154, TMIGD1, TMPRSS13, TMSB15A, TMSB15B, TNC, TNF, TNFAIP2, TNFAIP3, TNFAIP6, TNFRSF1B, TNFRSF8, TNFSF4, TNIP1, TNIP3, TNNT3, TNRC6B, TOMM40L, TOP3A, TOX2, TRAF1, TRAFD1, TRAT1, TREML2, TREML4, TRIB1, TRIM7, TRIM8, TSKU, TSPAN12, TTBK2, TTC22, TTI2, TTLL3, TUBA3C, TUBA3D, TUFT1, TULP4, TUT7, UBE2B, UBE2H, UBP1, ULK1, UPP1, USP36, USPL1, VAV1, VCAN, VDR, VEGFA, VGLL4, VMP1, VPS37B, VSIR, WAS, WDFY2, WDFY4, WDR77, WHAMM, WIPF1, WIPI1, WNT1, WNT2, XIRP1, XKR8, XPNPEP2, XPO6, YPEL5, ZBTB22, ZBTB43, ZBTB7C, ZC3H12A, ZDHHC18, ZEB1, ZFAND2B, ZFP36, ZFYVE1, ZHX2, ZNF200, ZNF263, ZNF281, ZNF445, ZNF697, ZNF750, ZNF778, ZNFX1, ZSWIM6, ZYX

Column: pone.0165312.s010.xlsx-S8_File-Gene_name
Caption: on post-wounding day 3 between 2 and 6 hours after they received only PBS (**S6 File**)  Differentially expressed genes between hour 6 and hour 2 after receiving PBS.(XLSX)  Click here for additional data file
Genes (423): ACP7, ACSL3, ACVR1B, ADAMTS4, ADAMTS5, ADAMTS6, ADGRL3, ADI1, AHI1, AJUBA, AKAP6, AKR1D1, ALCAM, ALG12, ALMS1, ALOX12, AMOTL2, ANGPTL1, ANK3, ANKRD28, ANO1, AP1M1, AQP3, ARHGAP18, ARHGEF26, ARL4A, ARMCX5, ART4, ASPN, ATOH8, ATP2A2, AZIN1, BACH1, BANP, BBOX1, BCL11B, BCLAF1, BDKRB2, BICC1, BICD2, BOLA1, C1GALT1C1, C21orf91, CA6, CALHM4, CAMK1D, CARD10, CASP3, CASP8AP2, CAV1, CAV2, CBLB, CBX2, CCDC134, CCDC142, CCNL1, CDH8, CDK14, CEP295, CES4A, CHCHD3, CHD9, CHIT1, CHST15, CLDN1, CLUH, COL6A5, COQ9, CRISPLD1, CSF3, CTTNBP2, CYB561, CYB561A3, CYLD, DACT2, DBF4, DCK, DDX3X, DEGS2, DEK, DFFB, DGAT2, DNAI7, DOCK7, DOK3, DPH2, DRAM2, DSEL, DSG4, DUSP7, DYNC2H1, E2F7, EGLN3, EIF3M, ELOVL1, ENDOU, EPPK1, ERCC2, ERO1A, ERRFI1, ESRP2, ESYT2, ETV5, EYA1, F2, FABP9, FAM76A, FANCD2, FAP, FASN, FAT3, FBXL19, FBXO27, FERMT2, FHL1, FHOD3, FKBP4, FLNB, FLVCR2, FRMD4B, FUS, FZD1, FZD6, GALNT5, GALNT6, GBA1, GDPGP1, GGA2, GGNBP2, GJA1, GNPDA2, GPRC5D, GREM1, GRIP1, HECTD2, HELLS, HERPUD1, HLTF, HNRNPD, HNRNPDL, HPX, HRH4, HS3ST3A1, HS6ST1, HSPA5, HSPA8, HYI, HYOU1, ID1, ID3, IDH3A, IFFO2, IFNAR2, IFT74, IFT88, IGFL1, INKA1, INPP4B, INTS3, IRGQ, IRX1, ITIH5, JMJD1C, JMJD6, KCTD12, KCTD5, KEAP1, KIAA0586, KLF7, KLHL42, KLK11, KRT16, KRT25, KRT27, KRT39, KRT71, KRT81, KRT83, KRTAP15-1, LCA5, LCN2, LDLR, LFNG, LGR4, LIFR, LIMCH1, LLGL1, LLGL2, LNPK, LPAR1, LRP12, LRP5, LRRC1, LRRC15, LRRC49, LRRC66, LRRCC1, LRRIQ1, LTB4R, LTB4R2, LYPD3, MANF, MAP1B, MAP3K11, MAP3K12, MAP3K6, MAPK13, MAPK14, MAPK6, MATR3, MAVS, MED4, MEPCE, METRNL, MICU3, MID1IP1, MMADHC, MME, MON1A, MORC4, MROH6, MSI2, NAA35, NAALADL2, NBEAL2, NBN, NCCRP1, NCKAP5, NDST2, NET1, NFAM1, NFATC2, NFE2, NFYA, NIT2, NOL8, NOP2, NPHP3, NQO2, NR2C1, NR3C1, NR4A2, NR4A3, NRIP1, NRK, NSUN3, NT5DC2, NUCKS1, NUP62CL, OGN, OLAH, OSBPL8, OVOL1, PADI4, PAK6, PAM, PARD3B, PCNP, PCSK6, PDIA4, PDK1, PGM2, PHLDA3, PHTF2, PI4K2B, PIEZO2, PINLYP, PLAU, PLCD3, PLCH1, PLOD2, PLOD3, PLPP3, PLSCR1, PLSCR2, PLXDC2, PNPLA6, POSTN, PPFIBP1, PPP1R2, PPP5C, PREB, PRKAA1, PRKG1, PROS1, PRR9, PTBP2, PTGFR, PTGIR, PTPRN, PTX3, PXYLP1, RAB8B, RALGPS2, RAPH1, RASL10B, RBM14, RBM14-RBM4, RBM4, RBM4B, RCAN2, RENBP, REV3L, RFC4, RFTN2, RGS19, RGS4, RHBDF2, RICTOR, RIPK2, RNASEH2B, RNF122, ROBO2, RPUSD3, RRP7A, RRP9, RXRB, SACK1F, SAFB, SAMD4A, SAXO6, SCEL, SDC2, SDR9C7, SELENOO, SEMA3D, SEMA6D, SERPINB5, SGMS2, SH2D4B, SH3BP1, SHB, SLAMF1, SLC15A4, SLC16A14, SLC27A4, SLC35F2, SLC38A7, SLC45A4, SLC4A7, SLC66A2, SLCO2A1, SMARCA1, SMC2, SMPD3, SNX4, SOX13, SPATS2L, SPICE1, SPRED1, SPRR1A, SPRR1B, SRPX2, SRSF5, SRXN1, ST14, ST8SIA5, STS, STXBP3, SUCLG2, SYVN1, TAF1D, TBC1D9, TBC1D9B, TCHH, TCHHL1, TCOF1, TFAM, TFPT, TGM5, TIMP3, TIPARP, TLR5, TMBIM1, TMEM147, TMEM161B, TMEM63B, TMEM67, TNFAIP6, TNFSF4, TRAF4, TRIM27, TRUB2, TSPAN2, TTC21B, TTC22, TTC39A, TTC39B, TUBA4A, TYRO3, U2SURP, UBE2G2, UBLCP1, USF2, USP12, USP13, USPL1, VCAM1, WDR26, WDR35, WDR44, WNT4, WWTR1, XRN1, ZBED4, ZBTB10, ZBTB40, ZBTB7B, ZNF26, ZNF331, ZNF415, ZNF480, ZNF528, ZNF593, ZNF610, ZNF639, ZNF689, ZNF709, ZNF710, ZNF766, ZNF827, ZNF862, ZSWIM3

Column: pone.0165312.s006.xlsx-S5-human_name
Caption: [20], the ratio of up-regulated to down-regulated genes was even greater (Fig 8A & **S2 File**)  Differentially expressed genes between infected and non-infected wounds filtered for immune-related genes.(XLSX)  Click here for additional data file
Genes (1399): ABCA1, ABCB9, ABCC5, ABCG1, ABL1, ABR, ACAN, ACE2, ACER2, ACIN1, ACOD1, ACSF2, ACSL4, ACTN1, ACTN3, ACVR1B, ACVR2A, ACVRL1, ADA, ADAM10, ADAM12, ADAM15, ADAM17, ADAM8, ADAM9, ADAMTS1, ADAMTS20, ADAMTS5, ADAMTSL4, ADAR, ADARB1, ADAT2, ADM, ADORA1, ADORA2A, ADORA2B, AGAP2, AGPAT1, AGTR1, AIF1, AIF1L, AIFM2, AIMP1, AKAP13, ALB, ALDH1A3, ALDH2, ALDOA, ALDOB, ALDOC, ALMS1, ALOX12, ALOX15B, AMHR2, AMOT, AMOTL1, AMPH, ANGPT1, ANGPT2, ANGPTL1, ANO6, ANTXR1, ANXA1, ANXA11, ANXA3, ANXA5, AP1G1, AP2A1, APC, APH1B, APP, AQP2, AQP3, AQP4, ARF6, ARG1, ARHGAP27, ARHGEF12, ARHGEF17, ARHGEF18, ARHGEF2, ARHGEF6, ARID5B, ARNT2, ARRB2, ART4, ARVCF, ASPN, ATP1B1, ATP2A2, AVP, AVPR1A, B2M, B3GNT5, B4GALT1, BANK1, BBS2, BBS7, BCAR1, BCL10, BCL11B, BCL2A1, BCL2L1, BCL2L11, BCL2L14, BCL3, BCL6, BCL7A, BCL9, BDKRB1, BICD1, BICD2, BIN1, BIN3, BIRC2, BIRC3, BLNK, BMF, BMP1, BMP5, BMP7, BMP8A, BMPR1A, BMPR1B, BMX, BNIP3, BNIP3L, BNIPL, BOC, BPI, BRAF, BRCA2, BRPF3, BST1, BTC, BTG1, BTG2, BTK, C1QC, C1QTNF1, C1QTNF2, C1QTNF3, C1QTNF5, C1R, C2, C2CD2, C2CD2L, C3, C3AR1, C3orf38, C5AR1, C9, CADM1, CADPS, CALU, CAMK1D, CAMK2D, CAMK2G, CARD11, CASK, CASP1, CASP10, CASP14, CASP3, CASP4, CASP7, CASP8, CASP9, CASS4, CAT, CAV1, CAVIN2, CAVIN3, CBL, CCBE1, CCL11, CCL15, CCL17, CCL18, CCL19, CCL20, CCL22, CCL4, CCL5, CCM2, CCN1, CCN2, CCN5, CCR1, CCR2, CCR4, CCR6, CCR7, CCRL2, CD101, CD109, CD14, CD1A, CD2, CD207, CD22, CD226, CD24, CD244, CD247, CD274, CD28, CD300A, CD300LD, CD34, CD37, CD38, CD3D, CD3E, CD4, CD40LG, CD44, CD46, CD47, CD48, CD5, CD53, CD55, CD6, CD63, CD68, CD69, CD74, CD80, CD83, CD84, CD86, CD9, CD96, CD99L2, CDC42SE1, CDC42SE2, CDC6, CDH11, CDH13, CDH3, CDH8, CDHR1, CDKN1A, CDKN2B, CDKN2D, CDON, CEBPB, CELSR2, CERCAM, CFB, CFLAR, CFP, CFTR, CGREF1, CHAC1, CHD7, CHL1, CHRD, CHRNA7, CHST10, CHST3, CHUK, CIDEA, CIITA, CISH, CLCF1, CLDN1, CLDN23, CLDN4, CLDN7, CLDN8, CLEC4A, CLEC5A, CLEC7A, CLN3, CLPTM1, CLSTN2, CLTC, CMPK2, CMTM6, CNTFR, CNTN1, CNTN6, CNTNAP2, COL11A1, COL11A2, COL12A1, COL14A1, COL15A1, COL16A1, COL1A1, COL1A2, COL24A1, COL3A1, COL4A1, COL4A3, COL4A6, COL5A1, COL5A3, COL6A1, COL6A2, COL6A3, COL7A1, COL8A1, COL8A2, COL9A1, COLEC12, CORO1A, CORO1C, COTL1, CPD, CPXM1, CPXM2, CR1, CREB1, CREB3, CRLF3, CSF1, CSF1R, CSF2, CSF2RA, CSF2RB, CSF3, CSF3R, CSK, CSRNP1, CTAGE1, CTLA4, CTNNAL1, CTSC, CTSD, CTSE, CTSF, CTSH, CTSK, CTSS, CX3CL1, CXCL1, CXCL10, CXCL11, CXCL13, CXCL16, CXCL17, CXCL5, CXCL9, CXCR4, CXCR5, CXCR6, CYBB, CYFIP2, CYLD, CYP26A1, CYP27B1, CYSLTR1, CYTH1, CYTH4, CYTIP, CYTL1, DAGLB, DAPK1, DAPL1, DCBLD2, DCHS1, DCHS2, DDAH2, DDIT3, DDIT4, DEDD2, DEFA1, DEFB103A, DES, DGCR8, DGKA, DGKD, DGKI, DHCR24, DIAPH2, DLC1, DNAJB6, DNER, DNM1, DNM2, DOCK10, DOCK11, DOCK2, DOCK3, DOCK4, DOCK5, DOCK8, DOK2, DRAM1, DRAM2, DSC1, DSC3, DSG1, DSG3, DSP, DST, DUOX1, DUOX2, DUSP1, DUSP10, DUSP2, DUSP22, DUSP6, DYNLT1, ECE1, ECPAS, EDA, EDIL3, EGLN3, EGR1, EGR2, EHD4, EIF2AK2, ELF4, ELMO1, ELMO3, ELMOD1, ELP1, EMB, EMILIN1, EMILIN2, ENAH, ENPP1, ENPP2, EP300, EPAS1, EPCAM, EPHA2, EPHA7, EPS15L1, ERAP1, ERBB3, ERC1, ERCC8, EREG, ERN1, ERO1A, ETS1, EXOC2, EXTL1, EYA1, EYA2, F13A1, F2, F2R, F3, F5, FAIM, FAIM2, FAM3D, FAS, FAT1, FAT2, FAT3, FAT4, FBLN5, FBLN7, FBN1, FBN2, FCGR2A, FCGR3A, FCHO2, FCHSD1, FCRL2, FCRL4, FEM1B, FERMT1, FERMT2, FGD3, FGD4, FGF7, FGFR2, FGR, FKBP10, FKBP14, FKBP15, FKBP7, FKBP9, FLI1, FLNA, FLOT2, FLRT3, FLVCR1, FLVCR2, FMNL1, FMO1, FMO2, FMOD, FN1, FNBP1, FNDC3B, FOS, FOXO3, FPR1, FPR2, FREM2, FRZB, FSTL1, FTO, FURIN, FUT1, FUT8, FXYD5, FYB1, FYN, FZD5, FZD7, FZD9, GAB2, GADD45A, GADD45G, GAP43, GATA3, GBP1, GCH1, GCNT2, GDF5, GHR, GJA1, GLI3, GNA12, GNA13, GNAI2, GNAI3, GNAQ, GNE, GNG12, GNG2, GPAM, GPI, GPNMB, GPR65, GPX1, GRAP2, GREM1, GSDMA, GSN, GSTP1, GUCY1A1, GULP1, HAS1, HCAR2, HCK, HDAC4, HELLS, HERC5, HERPUD1, HFE, HGF, HIF1A, HIP1, HIVEP1, HIVEP2, HLA-A, HLA-DMA, HLA-DMB, HLA-DOB, HLA-DPA1, HLA-DQA1, HLA-DQB1, HLA-DRA, HLA-DRB1, HLF, HM13, HPGD, HPX, HRH2, HRH4, HS3ST5, HSH2D, HSP90AB1, HSP90B1, HSPA5, HTR1B, HTRA1, ICAM1, ICAM3, ICOS, ID2, IDE, IER3, IFI35, IFI44, IFI44L, IFIH1, IFIT1B, IFIT2, IFIT3, IFIT5, IFNAR1, IFNAR2, IFNGR1, IFNGR2, IFRD1, IFT172, IFT74, IFT88, IGF1, IGF1R, IGF2BP1, IGF2R, IGSF10, IGSF6, IGSF8, IKBIP, IKBKB, IKBKE, IKZF1, IKZF3, IL10, IL10RA, IL13RA2, IL17D, IL17F, IL17RA, IL17RD, IL18BP, IL18R1, IL18RAP, IL19, IL1A, IL1B, IL1R1, IL1R2, IL1RAP, IL1RN, IL20, IL20RB, IL21R, IL22, IL22RA1, IL22RA2, IL23A, IL23R, IL27RA, IL2RA, IL2RB, IL2RG, IL36A, IL36G, IL36RN, IL37, IL38, IL4R, IL6, IL6R, IL7, IL7R, ILK, INHA, INHBA, INHBB, INPP5D, INSR, IRAG1, IRAG2, IRAK2, IRAK3, IRAK4, IRF1, IRF2, IRF2BP2, IRF2BPL, IRF4, IRF5, IRF7, IRF9, IRGM, IRS1, ISG15, ISLR, ITGA11, ITGA2, ITGA2B, ITGA5, ITGA8, ITGAD, ITGAE, ITGAL, ITGAM, ITGB1, ITGB1BP1, ITGB2, ITGB3, ITGB5, ITGB6, ITGB7, ITGB8, ITGBL1, ITK, ITM2B, ITPR1, ITPR2, IZUMO1, JAG1, JAK1, JAK2, JAKMIP2, JAM3, JAML, JUN, JUP, KALRN, KCNMA1, KCNMB3, KDR, KIF13A, KIF23, KIFAP3, KIR2DL1, KIT, KLF10, KLF4, KLF6, KLHL21, KLHL6, KYNU, LAIR1, LAMA1, LAMA2, LAMA3, LAMA4, LAMB1, LAMB2, LAMB3, LAMC1, LAMP2, LAT, LATS2, LBP, LCK, LCN2, LCP1, LCP2, LDLR, LEF1, LENG8, LEPROTL1, LGALS1, LIAS, LIF, LIFR, LIN7C, LIPA, LITAF, LMBR1L, LMNA, LMNB1, LOXL2, LPAR1, LPCAT2, LPIN1, LPXN, LRIG1, LRIG3, LRP1, LRP12, LRP3, LRP4, LRP6, LRRC17, LRRK2, LTB, LTBP1, LTBP2, LTBP3, LTBP4, LTBR, LTK, LY75, LY86, LY96, LYN, MAGED1, MAGEH1, MAGI1, MAGI3, MAL2, MALT1, MAMDC2, MAOB, MAP2K1, MAP2K3, MAP2K6, MAP3K1, MAP3K11, MAP3K12, MAP3K14, MAP3K3, MAP3K8, MAP4K1, MAP4K3, MAP4K4, MAPK14, MAPK9, MAPT, MARK2, MAST1, MAST2, MAX, MBD4, MCAM, MCL1, MECOM, MEF2A, MEF2D, MERTK, MFGE8, MGLL, MGMT, MGST1, MKI67, MKNK1, MLH1, MLLT3, MMD, MMP1, MMP12, MMP14, MMP3, MOV10, MPEG1, MRAP2, MRC2, MRTFA, MS4A1, MSN, MSR1, MT2A, MTFP1, MX1, MX2, MYADM, MYBPC1, MYBPC3, MYBPH, MYD88, MYH10, MYH9, MYO6, MZB1, NAE1, NAMPT, NBN, NCAM1, NCF1, NCF2, NCKAP1, NCOR2, NCR2, NCSTN, NDRG2, NECAP2, NECTIN1, NECTIN2, NECTIN3, NEDD4L, NEDD9, NEGR1, NEK6, NEO1, NES, NF2, NFAM1, NFAT5, NFATC1, NFE2, NFE2L2, NFE2L3, NFIL3, NFKB1, NFKB2, NFKBIA, NFKBIB, NFKBID, NFKBIE, NFKBIZ, NGEF, NHERF1, NID1, NID2, NINJ1, NLRC3, NLRC5, NLRP12, NLRP2, NLRP3, NOC3L, NOD1, NOD2, NOS1, NOS2, NOS3, NOTCH2, NPC1, NPNT, NR1H2, NR2E1, NR4A1, NR4A2, NR4A3, NRP1, NRP2, NTMT2, NUAK2, NUB1, NUMBL, NUPR1, OAS2, OAS3, OASL, OLR1, OMD, OPHN1, ORM1, OSM, OSMR, P2RX7, P2RY2, PACSIN3, PAFAH1B3, PAFAH2, PAK2, PARD6A, PARVG, PATL1, PAX3, PBX3, PBXIP1, PCDH1, PCDH12, PCDH20, PCDH7, PCDHB5, PCLO, PCSK5, PDCD4, PDCD5, PDCD6, PDE11A, PDE1A, PDE1B, PDE3A, PDE3B, PDE5A, PDGFC, PDGFRA, PDGFRB, PDGFRL, PDLIM7, PDPN, PEA15, PEAK1, PECAM1, PELI1, PFKP, PFN1, PGAP2, PHLDA1, PIAS1, PICALM, PIK3C3, PIK3CD, PIK3CG, PIK3R1, PIK3R5, PIK3R6, PIKFYVE, PIM1, PIM2, PITHD1, PKP1, PLA2G2A, PLA2G4A, PLAU, PLAUR, PLCE1, PLCG1, PLCG2, PLEK, PLEKHA7, PLEKHF1, PLEKHG2, PLEKHG5, PLPP3, PLSCR1, PLXNC1, PML, PNP, POLR2G, POLR3B, POLR3D, POLR3G, POSTN, PPARD, PPFIBP1, PPIC, PPM1F, PPP1R15A, PPP3CC, PREX1, PRKAB1, PRKAG3, PRKAR1A, PRKAR2A, PRKCB, PRKCD, PRKCG, PRKCH, PRKCI, PRKCQ, PRKD1, PRKG1, PRKRA, PRLR, PRNP, PROCR, PROK2, PROS1, PRUNE2, PSEN1, PSMA3, PSMA6, PSMB10, PSMB8, PSMB9, PSME1, PSME4, PSMG4, PTAFR, PTGER2, PTGER3, PTGER4, PTGES, PTGFR, PTGIR, PTGS1, PTGS2, PTK2B, PTK7, PTPN1, PTPN13, PTPN14, PTPN2, PTPN6, PTPRC, PTPRJ, PTPRN, PTPRU, PTX3, PVR, PXDN, PXN, PYCARD, RAB13, RAB27A, RAB27B, RAB34, RAB35, RAB3D, RAB5A, RAB7A, RAC2, RAET1E, RAET1G, RAG1, RALB, RAPGEF4, RARA, RASGRP1, RASGRP4, RASSF5, RB1, RBP4, RBPJ, RDH10, REL, RELN, RELT, RFX1, RGS14, RGS2, RHOA, RHOG, RHOH, RHOT1, RICTOR, RIGI, RIN2, RIN3, RIPK1, RIPK2, RND1, RNF125, RNF128, RNF130, RNF144B, RNF216, RNF31, RORA, RPS6KA1, RPS6KA2, RPS6KA6, RRAD, RRAGC, RSPH9, RUBCN, RUNX1, RYBP, RYK, RYR2, S100A8, S100A9, S1PR1, SAA1, SACS, SAMSN1, SASH3, SBDS, SCAMP5, SCARA5, SCARB2, SCIN, SDC4, SDCBP, SDK2, SEC61A1, SELL, SELP, SEMA3A, SEMA3B, SEMA3D, SEMA3E, SEMA4A, SEMA4D, SENP1, SEPTIN4, SERBP1, SERPINA3, SERPINB2, SERPINB9, SERPINE1, SERPINE2, SFRP1, SFRP4, SFTPD, SGMS1, SGPL1, SH3GL2, SH3GLB1, SH3KBP1, SH3PXD2B, SH3RF1, SIGLEC1, SIGLEC10, SIK2, SIRPA, SIT1, SKAP1, SKAP2, SKIL, SLAMF1, SLAMF7, SLC11A1, SLC11A2, SLC16A1, SLC16A3, SLC17A9, SLC1A3, SLC1A6, SLC3A2, SLC5A2, SLC5A8, SLC7A11, SLC7A5, SLC7A6, SLC7A7, SLC8A1, SLFN11, SLIT3, SLK, SLPI, SMAD9, SMO, SMOC1, SMOC2, SMURF1, SMURF2, SNAI1, SNAP23, SNAP25, SNAP29, SNRK, SNX18, SNX9, SOCS1, SOCS2, SOCS3, SOCS6, SON, SORL1, SORT1, SOS2, SOX4, SOX9, SP100, SPARC, SPHK1, SPI1, SPINK5, SPN, SPON1, SQSTM1, SRCIN1, SRF, SRGN, SRPX, SRPX2, SRR, SSPN, SSX2IP, STAR, STAT1, STAT3, STAT4, STAT5A, STAT5B, STAT6, STEAP2, STEAP3, STEAP4, STIM1, STING1, STK17B, STK24, STK38L, STK4, STX3, STXBP2, SULF1, SYCP2, SYK, SYNJ1, SYT7, SYTL2, TAF9B, TAGAP, TAP1, TAP2, TAPBP, TAPBPL, TARBP1, TBX1, TBX21, TBX3, TBXAS1, TCF7L2, TET2, TF, TFRC, TG, TGFA, TGFB1, TGFB3, TGFBI, TGFBR3, TGM2, THAP1, THBS1, THBS2, THBS3, THBS4, THEMIS, THOC1, THRB, THY1, THYN1, TIAM1, TIAM2, TIMP1, TIPARP, TIPE2, TIPE3, TIRAP, TLCD2, TLN1, TLN2, TLR1, TLR10, TLR2, TLR3, TLR4, TLR5, TLR6, TLR8, TLX1, TMBIM6, TNC, TNF, TNFAIP2, TNFAIP3, TNFAIP6, TNFRSF11B, TNFRSF19, TNFRSF1A, TNFRSF1B, TNFRSF21, TNFRSF25, TNFRSF8, TNFRSF9, TNFSF10, TNFSF13B, TNFSF15, TNFSF4, TNFSF8, TNIP1, TNIP3, TNNT3, TNS4, TNXB, TOM1, TOP1, TP63, TPD52L1, TPM1, TRAF1, TRAF6, TRAFD1, TREM1, TREML2, TRIAP1, TRIB1, TRIL, TRIM25, TRIM69, TRIP12, TRO, TSPEAR, TSPO, TTC19, TTN, TUBA4A, TWIST2, TYK2, TYMS, TYROBP, UACA, UBA7, UBB, UBE2B, UBE2L6, UBE2Z, UBP1, UNC13D, UNC5C, UNC5D, UNG, USP14, USP18, USP28, USP4, VAMP2, VAV1, VAV3, VCAM1, VCAN, VDR, VEGFA, VIM, VLDLR, VNN1, VPS45, VTCN1, VTN, WAS, WDR1, WNK2, WNT11, WNT2, WNT3, WNT9A, WSCD2, WWP1, XAF1, XIRP1, XKR8, XRCC5, XYLT1, YWHAG, ZAP70, ZC3H12A, ZEB2, ZFAND5, ZFP36, ZFYVE26, ZYX
